Source: Rummagene, which extracts columns of genes from supplementary tables. Genes are given as human symbols even where the study used another organism, and not in the table's order.

Genes (498): DHRS11 CCDC181 MSANTD3 CRHR1 RDX NT5DC2 ESCO2 RPL8 RCN1 GYPA GRPEL1 IFI16 RPS23 RAE1 ARPC1B CD55 MANF THBS4 ITGB3 CEMIP2 PPP5C TSC22D2 NPEPPS RPS4X CST3 VDAC3 LMOD2 HADHA RPE EML5 DNALI1 TOP2B RPS11 HMGB2 SLC15A3 KIAA1614 TAX1BP3 STAMBP LHPP CD109 KCTD8 ZNF324 IDH2 RPS5 SRPRB HGFAC PNPLA3 RPS6 C1QBP GIT2 PDIA3 PPIB ITGA6 H2BC1 KIF21B PSTPIP2 PKM AVIL ILF2 DNAJA1 ACO2 SARNP ATP5F1B PNPLA2 CEP250 PLIN3 USP24 PIP5KL1 HCFC1 FHL1 EEF1A1 SPINK5 GCLC ISLR ANGPTL2 PSAP WDR20 RPL15 RPL4 DROSHA GP1BA ZNF438 SOD2 KRT13 PDGFRL TTC9 APEH RPS9 PPIF ALDOA MDFIC CTSD MGAM LPP AKAP12 PPIL1 HNRNPF H4C1 FRMPD1 PLIN1 PHOX2B TNFSF14 PABPC4 MX1 RPL35 POLR3D RPL18 FN3K SETSIP MSRA MCMBP PKIB CHST1 DYSF NEB AMPD1 DDHD1 HGS RPL29 OXSR1 MTDH RAB27B RPL10L LTN1 PTBP2 RBM17 LZIC SLC10A5 SLC25A4 CORO1A TSNARE1 PLS1 EFHD1 ASAP1 DOCK8 PSMC1 TUBB1 C2 ACTA2 RILP HSPA1L RPL26 CDC20B MUC17 ASAP2 LRPAP1 SRP9 RPL11 ADIRF PDLIM5 ST13 RPS18 GMFG RARRES2 BRD10 ATP6V1A TYMP NNT SRSF1 FKBP1A UGP2 SYNPO2 NPC2 RPA1 PON1 HPCAL1 RPL10A SOD3 SAMHD1 ACSL4 RRBP1 THBS1 HNRNPC TMEM63B SNRPB SLC4A11 LAP3 ACTB TNXB RASSF6 RPL32 HNRNPL CCT6B HMGN1 ACP1 TBCC HSPB6 RPN1 FSIP2 GSTK1 PRKCSH RAD23B DELE1 PCBP1 B2M RPL31 TBC1D8B RAP2A LSP1 GTF2F2 FBLN1 SIRPA IGFALS TGIF2LX GPKOW DDX46 EIF3F CRK ABCA1 F13B CTSK HLA-DRA PKLR HSPA2 ABLIM2 IGBP1 ESPN FAM167B KANK2 NPM1 FMOD RPS7 SERPINB1 RPL22 RPL17 CES4A ANXA6 RPS3A RPL30 CILP FRMPD3 HNRNPK COL7A1 FLII LGALSL HSPA5 AMACR TXNDC5 ACSS3 SLC2A1 CD5L MYOC ANXA1 RPLP2 MSANTD4 PDLIM7 GDPD1 SOS1 CHPF RAD51B AHCYL1 S100A13 SHF EML6 RPL3 TUFM CAMP PTK2 BAG2 RPP40 ERH XRCC6 PRX F8 MCUB GP1BB RMDN1 NCALD RPL12 AIP ATRN MAP1A RALYL TUBB3 RPS2 CYB5R1 AKR7A2 CKAP4 RPL5 HNRNPH1 PAFAH1B3 MROH6 SSB IRAG1 PGAM1 BASP1 ENO1 BCAP31 PRRX1 SEPTIN5 TUBB RALY F2 SAR1B STOML3 ANXA4 KHDRBS1 DECR1 RPL9 RPS27 RAP1B HBQ1 LOXL1 DPP3 FNDC1 IL9 LUM ZSCAN29 DEFA3 HPRT1 COPB2 CNDP2 PSMC6 ESD PPBP POTEE REM1 XRCC5 MRPL49 CCL5 LASP1 RAB5B CPXM1 OGN AKAP9 ACADVL ARCN1 COMP FAM114A1 CAVIN2 CENPF RGS17 TUBA1A PDIA6 GMEB1 SHMT2 RGS10 BIN2 CROCC RSL1D1 AKAP3 JAKMIP3 FBN1 TFAP2C ZFAND2B ARG1 TTR IQGAP1 ORM1 STAU1 SPAG1 ARHGEF1 SNRPD3 LMNB1 DEFA1 BUB3 BGN DPYSL2 PCMT1 MPDZ RAC1 VWF EEF1G MERTK PF4 VPS4A MOB1A ATP6V1B2 SPTBN5 VDAC2 MSN RPS6KA4 SLIT2 AZGP1 MYO1C DMTN CCT6A AATF DYRK4 SNRPF RPL19 MARCKS ASPN PRSS1 MSH2 EEF2 JAG1 PTMS PSMB9 UBE2V1 CSE1L ACE2 SFPQ ACTBL2 PTGES3 AEBP1 DDRGK1 DTX3L TPP1 PDGFRB LIMS1 EIF5B SEC22B DNAH11 TUBB2A SERPINA7 RBM3 SRSF4 RHEBL1 TUBA8 CCDC91 DDOST WDR17 WARS1 FKBP4 SHBG ABL1 CPSF1 LY6G6F TIGAR NPEPL1 CALR ASB13 BOLA2 C2CD2L MBNL1 GPR158 TMED10 PSMD5 CYFIP1 HNRNPA1 PECAM1 H1-2 HNRNPM YOD1 DRC10 AMBP NAA25 HCLS1 PRELP RPS14 ATXN2 TMOD1 AP2A1 ANPEP MFAP5 ERP44 S100A11 GIGYF1 EZR ETFB ST6GAL1 RAP2B MDH2 IDH1 ASIC5 PDIA4 CRYAB CAPG PRDX3 H3-4 CILP2 INTS6 CLTC SON NRGN RBM27 CIT CENPE HSP90B1 TACC2 NDUFS6 RPL7A ADH1B DHX57 PSMD10 SEPTIN9 TPT1 CYP17A1 PLEK DCN POSTN PPP1R18 EEF1D RMDN3 KCTD12 ABI3BP RPL7 POR PTBP1 PPIL3 UQCRH TMSB4X MARCKSL1 PTPN6 KLHL35 C5 P4HB
Column: 13075_2024_3351_MOESM2_ESM.xlsx-Supplementary_Table_4-Unnamed_1

Genes (5): GP1BB RIC8A TSPO COTL1 ETS2
Column: 13075_2024_3351_MOESM2_ESM.xlsx-Supplementary_Table_6-Unnamed_2

Paper: PMC11167927
